Paper: PMC4891108
Gene lists read by software from the paper's tables and supplementary files (Rummagene). Names were converted to human gene symbols, whatever the organism studied; row order is not kept.

Column: oncotarget-07-10117.nxml--Gene_Symbol
Caption: MaMel-113 originated from tumor lesions which presented a clinical response (PR), and three (MaMel-061h, MaMel-06**2**)  Up-regulated genes in chemotherapy responders versus non-respondersLOXL1SCRN1G1P2TMSB4X /// TMSL3DSTVAMP5SERPINB1HLA-BSTAT1HLA-CEFEMP2MYD88SLC16A7CLIPR-59IFIT5PHF11SAMD9CASP4TAP1PTPREFHOD3TIMP3ISGF3GFLJ20035UBE2L6SP100MVPHOXC10FAM38AF8VDPFTSEPLINHIST1H1CLEPROTULK2SIDT2CAMK2N1PKD2COPZ2LEPR /// LEPROT
Genes (39): COPZ2, LOXL1, SP100, PIEZO1, LIMA1, SLC16A7, VAMP5, F8, MYD88, IFIT5, H1-2, CASP4, SERPINB1, CAMK2N1, STAT1, SAMD9, USO1, DST, EFEMP2, FHOD3, CLIP3, SCRN1, PHF11, AKTIP, HLA-C, PKD2, UBE2L6, TMSB4X, HOXC10, ULK2, TIMP3, ISG15, TAP1, HLA-B, MVP, IRF9, SIDT2, PTPRE, LEPROT
